Gene lists read by software from the paper's tables and supplementary files (Rummagene). Names were converted to human gene symbols, whatever the organism studied; row order is not kept.

Genes (1667): AARSD1 ABCA1 ABCA2 ABCA5 ABCB9 ABCC3 ABCC4 ABCD1 ABCF2-H2BK1 ABCG1 ABHD4 ABITRAM ABLIM2 ABLIM3 ABTB1 ACAD8 ACOT1 ACSF2 ACSL1 ACSS2 ACTRT3 ACVR2B ADA ADAT1 ADAT2 ADD3 ADGRE5 ADGRG6 ADHFE1 ADIRF ADISSP ADM ADO ADORA2B ADPRM AEN AFF1 AFG2B AGK AGO4 AHNAK2 AIM2 AIMP2 AIRIM AJAP1 AKAP1 ALDH3B1 ALDH8A1 ALG1 ALG3 ALKBH2 ALKBH4 AMD1 AMER1 AMIGO2 AMMECR1L AMPD2 AMPD3 ANGEL1 ANGPTL4 ANKK1 ANKMY2 ANKRD16 ANKRD28 ANKRD33B ANKRD37 ANKRD40 ANKRD50 ANKS3 ANXA11 AP4B1 AP5B1 APAF1 APOBEC3B APOBEC3F APOLD1 APRT AREG ARFGAP3 ARHGAP12 ARHGAP24 ARHGAP26 ARHGAP32 ARHGEF2 ARHGEF28 ARHGEF3 ARHGEF37 ARID3A ARID4A ARID5A ARID5B ARL14 ARL4C ARL4D ARMC6 ARNT ARPC5L ARRDC3 ARRDC4 ARSJ ASAP3 ASB1 ASB13 ASTE1 ATAD3B ATF2 ATF3 ATG16L1 ATMIN ATOSA ATOSB ATOX1 ATP1B1 ATP2B4 ATP5F1E ATP5MC1 ATP5MK ATP6V0A2 ATP6V0B ATP9A ATRIP ATXN1 AVIL AVPI1 AXL B3GALT6 B3GAT3 B3GNT5 B4GALT2 B9D1 BACH1 BACH2 BAG1 BASP1 BAZ2B BBS12 BCAM BCAR3 BCL2 BCL3 BCL6 BCOR BCORL1 BCS1L BDKRB2 BEND3 BET1L BHLHE41 BICDL1 BICRAL BIK BIRC2 BIRC3 BLOC1S3 BMF BMP2 BMP4 BNIP3L BOD1 BOP1 BRD2 BRD3 BRF2 BRIX1 BRWD3 BTBD19 BTG1 BTN2A2 BYSL C11orf24 C15orf40 C17orf107 C17orf58 C19orf44 C1QBP C1R C1RL C1S C1orf116 C1orf174 C1orf216 C2CD2L C2orf68 C2orf69 C5orf22 C8G C8orf33 CAB39 CABLES2 CABYR CACNB1 CAGE1 CALML4 CAMK1D CAMKK1 CARD14 CASP9 CASZ1 CAVIN2 CBFA2T2 CBLL1 CBX7 CCDC102A CCDC120 CCDC136 CCDC137 CCDC146 CCDC17 CCDC50 CCDC68 CCDC71 CCDC78 CCDC80 CCDC86 CCDC88C CCN2 CCNB1IP1 CCND1 CCNE1 CCNG2 CCNQ CD109 CD14 CD55 CD7 CD82 CDA CDADC1 CDC20 CDC25A CDC25C CDC42BPG CDC42EP2 CDC42SE1 CDCA3 CDCA5 CDCA7 CDCP1 CDK18 CDK19 CDK5R1 CDKL1 CDKN1A CDPF1 CDR2 CDR2L CEBPG CELSR2 CELSR3 CEMIP CENPB CENPM CENPS CENPV CEP68 CEP76 CEP85 CEP89 CHAC1 CHAC2 CHADL CHAMP1 CHCHD4 CHD2 CHKA CHMP1B CHPF2 CHST12 CHST15 CHUK CIAO1 CIC CIMAP1B CISH CLBA1 CLDN1 CLEC2B CLIC4 CLMB CLMN CLN5 CLSTN3 CLUH CMTR2 CNBP CNEP1R1 CNKSR3 CNOT6L COA4 COA7 COL16A1 COL17A1 COL27A1 COL7A1 COL8A1 COMMD2 COMMD6 COPRS COQ6 COQ8A CORO6 COX18 CPA4 CPEB3 CPNE7 CREB5 CREBRF CREG1 CROT CSF1 CSF2 CSF3 CSKMT CSPG5 CSRP1 CTDSP2 CTNNAL1 CTPS1 CTSC CTU1 CUL4B CXADR CXCL8 CXorf38 CYB561D1 CYB5D1 CYBRD1 CYP1B1 CYP20A1 CYP4V2 DAAM1 DAPK1 DBP DCAF6 DCLRE1B DCTPP1 DDX20 DDX21 DDX28 DDX31 DDX51 DDX55 DENND2B DENND3 DEPDC7 DEPP1 DESI1 DEXI DFFB DGCR6L DHODH DHRS3 DHX33 DHX34 DHX37 DIMT1 DKC1 DKK3 DLG3 DLG4 DLGAP4 DLK2 DLX2 DMAC1 DNAAF2 DNAAF9 DNAJB9 DNAJC30 DNMT3A DOHH DOK7 DOLK DOLPP1 DPAGT1 DPH2 DPH3 DPH5 DPM2 DPM3 DRAM1 DSC2 DSE DST DUS1L DUSP1 DUSP10 DUSP12 DUSP16 DUSP2 DUSP23 DUSP5 DUSP6 DUSP7 DYNLL1 DYNLT2B DYNLT4 DYRK2 EDN1 EDN2 EEF1AKMT4 EEF2KMT EEPD1 EFNA1 EFNB2 EGLN3 EGR1 EHBP1L1 EHF EID3 EIF2B2 EIF2B3 EIF3C EIF4A2 EIF4E3 EIF5A2 EIF6 ELAC1 ELAC2 ELAPOR2 ELF3 ELK3 ELOA ELOF1 ELOVL1 EMC9 ENC1 ENDOD1 ENDOG ENGASE EPB41L1 EPC1 EPHA2 EPHB2 EPHB3 EPHX3 EPPK1 EPS8 ERBB3 ERBIN ERRFI1 ERVK3-1 ERVMER34-1 ETS2 ETV3 EVPL EXOSC2 EXOSC4 EXT1 EZH1 F2R F2RL1 F3 FAAP100 FABP5 FADD FAHD2A FAM110C FAM174C FAM178B FAM209A FAM20C FAM219B FAM229A FAM24B FAM86B1 FAM86B2 FAM89B FANCF FAP FASTK FASTKD3 FASTKD4 FAT4 FBLN1 FBXL14 FBXL19 FBXL20 FBXL6 FBXO10 FBXO16 FBXO32 FBXO45 FBXO5 FBXW9 FCHSD1 FDXACB1 FEM1A FERMT2 FES FGD4 FGFBP1 FGFR3 FHDC1 FHL2 FHL3 FIGNL1 FITM2 FJX1 FKBP4 FKBP5 FKRP FLAD1 FLOT1 FLOT2 FLRT2 FN1 FNBP1 FOS FOSB FOSL1 FOSL2 FOXE1 FOXN3 FOXO3 FOXP1 FOXQ1 FRAT1 FRAT2 FRK FRS3 FUCA1 FUT1 FXN FYB1 FYTTD1 FZD4 GAB1 GABARAPL1 GABPB1 GADD45A GALT GANC GAR1 GARIN1A GAS2L1 GATA6 GATAD2B GCAT GCDH GCSH GDPD5 GEMIN2 GEMIN4 GEMIN5 GEMIN6 GFPT2 GID4 GIGYF1 GJA1 GJB2 GLIPR1 GLUL GM2A GMFB GNB1L GNB5 GNL3 GNRH2 GOLGB1 GPAA1 GPATCH4 GPBAR1 GPNMB GPR3 GPS1 GRAMD1C GRAMD2B GRB7 GRHL1 GRPEL1 GRPEL2 GRWD1 GSDMC GSE1 GSKIP GTF2IRD1 GTPBP3 GYG1 H1-0 H2AX H6PD HAPLN3 HAUS7 HBP1 HCAR2 HCAR3 HCFC2 HCLS1 HDAC5 HDAC9 HDDC3 HEATR1 HEATR3 HECA HEG1 HELB HEMK2 HEPHL1 HERPUD1 HES1 HES2 HES4 HGH1 HIC1 HIC2 HIP1 HIVEP2 HK2 HMBS HMGCS1 HOMER3 HOXA5 HOXC13 HPCAL1 HPDL HRCT1 HS3ST3B1 HSD17B11 HSPA12A HSPA8 HSPD1 HSPG2 HSPH1 HTD2 HTR7 HYAL1 HYAL2 ICAM1 ID1 ID2 ID3 IER3 IER5 IFFO2 IFIT2 IFITM10 IFNLR1 IFRD2 IFT140 IGF1R IGF2BP3 IKBKE IL12A IL1A IL1B IL1R1 IL1RN IL20 IL20RA IL20RB IL22RA1 IL24 IL31RA IL6R IMP3 IMP4 INAFM2 INAVA ING4 INHBA INSIG1 INSR INTS15 INTS5 IPMK IPO13 IQCC IQSEC1 IRAK2 IRF1 IRF2 IRF2BPL IRF6 IRF9 IRS1 ISG20L2 ITGA2 ITGA2B ITGB4 ITGB6 ITGB8 ITPA ITPKB JADE1 JADE2 JAG2 JAGN1 JAZF1 JDP2 JMJD4 JMJD6 JMY JUN JUNB JUND KANK1 KANK2 KATNAL1 KATNB1 KAZN KBTBD6 KBTBD8 KCNAB2 KCNJ15 KCNK5 KCNK6 KCNN4 KCTD11 KCTD12 KCTD13 KCTD15 KCTD6 KDM3A KDM5B KDM7A KDM8 KIAA1217 KIAA1549 KIF13B KIF17 KIF20A KIF9 KIFAP3 KITLG KLC4 KLF11 KLF13 KLF16 KLF3 KLF4 KLHDC4 KLHDC8B KLHL11 KLHL18 KLHL24 KLHL29 KLHL5 KNOP1 KRABD2 KREMEN1 KRT15 KRT17 KRT6A KRT80 KTI12 KYAT1 KYNU L3HYPDH LAMB3 LAMC2 LANCL2 LASP1NB LCAT LETM1 LETM2 LFNG LGALS8 LGALSL LGR4 LIAT1 LIG4 LIPG LMTK3 LOC122455342 LOXL2 LPCAT4 LPIN1 LPXN LRATD2 LRFN4 LRIG3 LRP1 LRP10 LRRC14 LRRC20 LRRC47 LRRC7 LRRCC1 LRRN4CL LSM10 LSM11 LSM14A LTB4R2 LTBP2 LTBP4 LTO1 LTV1 LYAR LYSMD4 MACIR MACO1 MAFF MAFK MAGI1 MAK16 MALSU1 MAML2 MANBA MAOA MAP2 MAP2K5 MAP3K14 MAP3K3 MAP3K5 MAP3K8 MAP3K9 MARF1 MARS2 MAST4 MB21D2 MBLAC2 MBNL2 MBOAT1 MCAT MEAK7 MED7 MED9 MEGF6 MEIS1 MELTF MET METRN METTL1 METTL13 METTL3 MFHAS1 MGAT1 MGAT2 MICAL2 MIDN MIEF1 MIIP MLX MMD MOB3A MOCS3 MON1A MPV17L2 MRFAP1L2 MRGBP MRM2 MRPL12 MRPL17 MRPL33 MRPL35 MRPL36 MRPL50 MRPL52 MRPL55 MRPS12 MRPS17 MRPS2 MRPS25 MRPS34 MRTO4 MSANTD3 MSMO1 MSTO1 MSX2 MT1E MT1F MT1X MT2A MTERF3 MTFMT MTHFD2L MTMR11 MTO1 MTRR MTURN MTUS1 MXD1 MXD3 MXD4 MYBBP1A MYC MYLIP MYLK MYLK2 MYO6 N4BP3 NAF1 NAMPT NARS2 NAT9 NAV2 NBEAL1 NBR1 NCBP2AS2 NCDN NCOA3 NCOA7 NDUFAF4 NDUFAF8 NDUFB1 NEDD4 NEDD9 NEK6 NET1 NEURL4 NFKB2 NFKBIA NFKBIZ NFYA NGFR NGRN NHSL3 NIFK NINJ1 NIP7 NIPAL1 NIPAL3 NIT1 NKD1 NLE1 NLGN2 NMD3 NMRK1 NOAZFP NOB1 NOC3L NOCT NOG NOL6 NOM1 NOP16 NOP2 NOP56 NOPCHAP1 NPC1 NPC2 NPM3 NR1D2 NR2C2 NR4A1 NRARP NRCAM NRG1 NRP1 NSUN5 NT5C NT5DC3 NTAQ1 NTMT1 NUAK1 NUAK2 NUMB NXT1 OBSL1 OLFML2A OLFML3 OLR1 OPTN ORAI3 OSBPL9 OSGEP OTUD3 OVOL1 OXLD1 OXSM P4HA1 PACC1 PACRGL PAG1 PAIP2 PAK1IP1 PAM PAPLN PARD6B PARP14 PAWR PAXX PBXIP1 PCDH1 PCDH7 PCMTD1 PCSK7 PDCD11 PDCD2 PDCD2L PDCD4 PDF PDGFB PDGFC PDLIM5 PDP2 PDPN PDRG1 PDSS1 PDXP PEA15 PEDS1-UBE2V1 PEMT PER1 PET117 PEX12 PEX39 PEX5 PFAS PFKFB4 PGAM5 PGBD2 PGM2L1 PGP PHF13 PHF21A PHLDA2 PHLDA3 PHLDB1 PHYHD1 PIF1 PIGH PIGM PIK3C2B PIK3IP1 PINX1 PITHD1 PITPNM2 PITPNM3 PITX1 PJA2 PKN3 PLAC8 PLAU PLAUR PLCXD2 PLD6 PLEKHA5 PLEKHF1 PLEKHG2 PLEKHG6 PLEKHH3 PLIN3 PLOD2 PML PMM2 PNLIPRP3 PNO1 PNPLA8 PNPO PNPT1 PNRC1 POFUT2 POGK POLR1B POLR1C POLR1E POLR1G POLR2D POLR3D POLR3H POLR3K POMP POP1 POP4 POP5 POP7 PPAN PPARA PPARGC1B PPAT PPFIA4 PPID PPIF PPIH PPL PPM1A PPM1J PPP1R3B PPP1R3D PPRC1 PRDM1 PRELID1 PRELID3A PRKAB1 PRMT3 PRMT6 PROCA1 PRPF4 PRPSAP1 PRR15 PRR5 PSCA PSIP1 PSMG3 PSMG4 PSRC1 PSTK PTCD1 PTCH1 PTCH2 PTGER4 PTGS2 PTK2 PTK2B PTPN14 PTPN21 PTPN6 PTPRJ PTPRR PTRH1 PTRH2 PUM3 PURB PUS1 PUS3 PUSL1 PVR PXDC1 PXK PYCR2 PYURF QDPR QSOX2 QTMAN QTRT1 QTRT2 R3HCC1 RAB11FIP1 RAB20 RAB24 RAB3IL1 RABEPK RADX RAET1G RALGPS2 RANGRF RAPGEF5 RAPH1 RARG RASL10B RASSF5 RB1CC1 RBCK1 RBIS RBM38 RBM45 RCL1 RDX REC8 REL RELB REPS2 REXO4 RFX2 RGCC RGS16 RHBDD2 RHOB RHOBTB3 RHOD RHOV RICTOR RIOK1 RIOK2 RIOK3 RIOX1 RIOX2 RIPK4 RLIG1 RMDN3 RNASEH1 RNF103 RNF144B RNF207 RNF213 RNF217 RNF25 RNF44 ROBO1 ROR1 RPIA RPL12 RPL22L1 RPLP2 RPP38 RPP40 RPS21 RPS29 RPS6KA5 RPUSD1 RPUSD2 RRP1 RRP12 RRP7A RRP8 RRP9 RRS1 RSAD1 RSF1 RSU1 RTN4RL1 RUNX2 RUVBL1 RWDD2B RWDD4 RXYLT1 S100A14 S100A2 S100A3 S100A4 SAA2 SAC3D1 SACS SAMD1 SAMD4A SAMD9 SAPCD2 SAV1 SAXO2 SBF2 SCFD2 SCNN1A SCO2 SCPEP1 SDCBP SDHAF1 SDR16C5 SEC14L2 SECTM1 SEL1L3 SELENOS SEMA3C SEMA4D SEMA6C SEMA7A SENP7 SEPTIN10 SERPINB1 SERPINB2 SERPINB8 SERPINH1 SERTAD1 SETD6 SETMAR SFN SFR1 SFXN2 SFXN4 SH2D5 SH3KBP1 SH3PXD2B SH3RF2 SH3TC1 SH3TC2 SHMT2 SHROOM3 SIDT2 SIGMAR1 SIN3A SINHCAF SIPA1L2 SIRAL1 SIX4 SKAP2 SKIC8 SKIL SLC15A4 SLC16A5 SLC1A3 SLC1A4 SLC20A1 SLC20A2 SLC22A13 SLC22A14 SLC22A23 SLC25A15 SLC25A19 SLC25A22 SLC25A25 SLC25A32 SLC25A33 SLC25A34 SLC27A1 SLC29A1 SLC29A3 SLC30A1 SLC33A2 SLC35B2 SLC35E2B SLC39A10 SLC39A11 SLC39A3 SLC3A2 SLC43A3 SLC48A1 SLC52A2 SLC5A6 SLC6A11 SLC9D1 SLCO2A1 SLFN5 SLIT2 SLX9 SMAD3 SMAD6 SMARCA2 SMIM12 SMIM3 SMTN SMYD5 SNAPC4 SNU13 SNX10 SNX21 SNX30 SNX9 SOCS2 SOCS3 SOS2 SOWAHC SOX12 SOX13 SOX4 SOX7 SP1 SPAG1 SPATA2 SPATA33 SPATS2L SPECC1 SPHK1 SPHK2 SPMIP1 SPOUT1 SPR SPRY4 SPRYD4 SPTLC3 SRC SRGAP2 SRM SRPK2 SRSF7 SRXN1 ST3GAL1 ST3GAL2 ST3GAL4 ST3GAL5 STAG2 STARD9 STING1 STK17A STK32C STK40 STOML1 STON1 STPG1 STRIP2 STRN STUB1 SURF2 SURF6 SWAP70 SWT1 SYDE2 SYNE3 SYTL1 TAB3 TADA2B TAF1D TBC1D15 TBC1D23 TBC1D8 TBC1D9 TBCCD1 TBL1XR1 TBL2 TBXAS1 TCAF1 TCAF2 TCEA3 TCEAL4 TCF7L2 TCHP TCP11L2 TDG TEAD3 TEKTIP1 TENT5A TENT5B TERT TESK2 TEX54 TFDP2 TGDS TGFA THAP10 THBD THEM6 THG1L THRA TIGAR TIGD6 TIMCC TIMM10 TIMM22 TIMM23B TIMM50 TIMM8A TIMM9 TIMP2 TINAGL1 TIPARP TIPIN TJP2 TLCD1 TLE3 TLE4 TLL2 TLR2 TLR4 TM4SF19 TM7SF2 TMCO6 TMED3 TMEM106A TMEM109 TMEM126B TMEM129 TMEM138 TMEM141 TMEM147 TMEM150A TMEM154 TMEM167B TMEM171 TMEM177 TMEM201 TMEM223 TMEM25 TMEM250 TMEM40 TMEM60 TMEM63A TMEM69 TMEM80 TMEM97 TMIE TNC TNFAIP1 TNFAIP2 TNFAIP3 TNFAIP8 TNFRSF10A TNFRSF21 TNFSF10 TNFSF9 TNIP1 TNK1 TNPO2 TNRC6B TOM1L2 TOMM40 TOMM40L TOMM5 TOP6BL TOR3A TOX2 TP53INP1 TP53INP2 TP63 TPRN TRAF6 TRAM2 TRIB1 TRIB2 TRIB3 TRIM13 TRIM16 TRIM25 TRIM35 TRIM38 TRIM7 TRIM8 TRMT5 TRMT6 TRMT61A TRMU TRNP1 TSC22D1 TSC22D3 TSEN2 TSEN54 TSHZ2 TSLIG3A TSPAN5 TSPAN9 TSR1 TSR3 TTBK2 TTC19 TTC36 TTLL3 TTPAL TUFT1 TUSC2 TVP23C TWIST1 TWNK UBALD1 UBAP1 UBC UBE2D4 UBE2E1 UBE2F UBE2H UBE2S UBIAD1 UBL4A UBN2 UBTF UBXN7 UCK2 UFSP1 ULK1 UMPS UNC13D UNKL UPP1 UQCC2 UQCC3 UQCC4 UQCR11 URB1 URB2 USP32 USP35 USP36 USP43 USP45 USP53 UST UTP15 UTP20 UTP23 VAV3 VCL VEGFA VEGFC VKORC1 VMP1 VPS18 VSIR WBP1 WDCP WDR1 WDR27 WDR3 WDR4 WDR44 WDR48 WDR5 WDR53 WDR77 WDR97 WEE1 WIPI2 WNT10A WNT2B WNT7B WNT9A XPA XRCC3 XXYLT1 XYLB YAP1 YDJC YIF1A YPEL2 YPEL5 YRDC YWHAG ZBTB10 ZBTB16 ZBTB2 ZBTB20 ZBTB24 ZBTB39 ZBTB4 ZBTB47 ZBTB48 ZBTB49 ZBTB7B ZC3H12C ZC3HAV1L ZDHHC18 ZFAND5 ZFAND6 ZFHX3 ZFP36L2 ZFP41 ZFYVE21 ZIC2 ZIC5 ZMIZ1 ZMYM2 ZMYND19 ZMYND8 ZNF101 ZNF114 ZNF121 ZNF124 ZNF142 ZNF143 ZNF16 ZNF165 ZNF174 ZNF18 ZNF2 ZNF202 ZNF22 ZNF232 ZNF275 ZNF281 ZNF292 ZNF296 ZNF3 ZNF304 ZNF318 ZNF324 ZNF324B ZNF341 ZNF35 ZNF354B ZNF385A ZNF395 ZNF408 ZNF416 ZNF48 ZNF485 ZNF488 ZNF526 ZNF543 ZNF550 ZNF551 ZNF574 ZNF581 ZNF584 ZNF586 ZNF587B ZNF589 ZNF593 ZNF621 ZNF689 ZNF692 ZNF696 ZNF699 ZNF706 ZNF74 ZNF764 ZNF77 ZNF778 ZNF783 ZNF79 ZNF800 ZNF860 ZNG1E ZNG1F ZNHIT2 ZNRD2 ZNRF3 ZPR1 ZSCAN21 ZSCAN26 ZSCAN32 ZSWIM4
Column: media-1.xlsx-TT_seq_withFC-geneID

Paper: PMC11195215
